Paper: PMC9012284
Source: Rummagene, which extracts columns of genes from supplementary tables. Genes are given as human symbols even where the study used another organism, and not in the table's order.

Column: jci-132-155251-s009.xlsx-Fig_1B-Gene
Caption: Supplemental data set 1
Genes (23): BCL6 IL2RA KAT2B PIK3R1 IKBIP PIK3R4 NOTCH1 FLT3LG CD48 NOTCH2 ATM FLT3 IL16 MCL1 BACH2 PIM2 LAG3 BIRC3 CD40LG CD244 PDCD4 SOCS3 PDCD1LG2
